Paper: PMC12906172
Source: Rummagene, which extracts columns of genes from supplementary tables. Genes are given as human symbols even where the study used another organism, and not in the table's order.

Column: mmc1.docx-3-Protein
Genes (7): HSD3B1, TSPO, GPX4, TFAM, STAR, HSD17B3, SBDS

Column: mmc1.docx-4-Table_S5_Primer_sequences
Genes (7): STAR, HSD17B3, SOD1, GPX4, HSD3B1, TFAM, TP53
